Gene lists read by software from the paper's tables and supplementary files (Rummagene). Names were converted to human gene symbols, whatever the organism studied; row order is not kept.

Genes (15): GK5, CTXN2, ANKRD13B, MS4A12, OR6K3, KLRC3, RPS21, PDGFRB, FLYWCH2, MARCO, TAF11L13, STAT5B, OR1E1, OR5AC2, CLEC6A
Column: 41375_2026_3015_MOESM11_ESM.xlsx-Dataset_S1-Dataset_S1_Genes_showing_a_significant_correlation_between_DNA_methylation_and_gene_expression_data_Adjusted_P-value_0_05

Genes (46): TPT1, MMRN1, SMIM24, EEF1A1, TMEM70, SCHIP1, MACROH2A1, ADGRG6, CEP70, TFPI, SOCS2, TPSB2, SELENOP, KMT2A, SPINK2, DSE, ANGPT1, PTPRCAP, PIM1, DAPK1, PDZRN4, XIRP2, MSI2, GCSAML, TPM4, SPAG6, SMYD3, FAM110A, NRIP1, FLT3, TPSAB1, CD200, GNA15, PCNP, MECOM, NPR3, RAB27B, GBP4, ABCC1, TPSD1, GUCY1A1, HOPX, CD34, TMEM123, MACF1, PROM1
Column: 41375_2026_3015_MOESM13_ESM.xlsx-Dataset_S3-Dataset_S3_Bulk_and_single-cell_gene_signatures_related_to_Supplementary_Fig_S5

Genes (7): MN1, MSI2, FLT3, SETBP1, BAALC, BMI1, ERG
Column: 41375_2026_3015_MOESM13_ESM.xlsx-Dataset_S3-Unnamed_1

Genes (32): NCAM1, CD22, CD83, FCGR1A, TFRC, CD14, CD34, CD19, CD8A, CD33, CLEC4C, SDC1, CD4, PTPRC, CD69, CD163, IL3RA, CD44, MME, CD38, CD5, TNFRSF8, SELL, KIT, ANPEP, NRP1, THY1, SELP, FCGR3B, THBD, CD7, CD2
Column: 41375_2026_3015_MOESM14_ESM.xlsx-Dataset_S4B-Unnamed_1

Genes (40): ITGA4, CD8A, IL3RA, PTPRC, CD33, NRP1, CLEC4C, SDC1, CD4, FCGR3A, THBD, MME, CD1C, CD69, CD83, THY1, CD163, CD2, ANPEP, FCER1A, SELP, CD19, CD44, CD14, CD34, ITGAM, CD38, HLA-DRA, CD3D, TFRC, KIT, CD22, FCGR1A, CD5, NCAM1, TNFRSF8, IL2RA, SELL, CD7, ITGAX
Column: 41375_2026_3015_MOESM14_ESM.xlsx-Dataset_S4B-Unnamed_5

Genes (40): ITGAX, CD7, TFRC, CD83, KIT, CD4, CD33, CD1C, MME, IL2RA, CD5, CD19, CD44, CD2, CD38, TNFRSF8, ITGAM, SELL, CLEC4C, CD14, CD163, THY1, NRP1, ITGA4, HLA-DRA, IL3RA, CD69, FCGR3A, SDC1, FGFR4, CD3D, SELP, FCGR1A, NCAM1, FCER1A, CD8A, THBD, ANPEP, PTPRC, CD22
Column: 41375_2026_3015_MOESM14_ESM.xlsx-Dataset_S4B-Unnamed_6

Paper: PMC13506333
